Source: Rummagene, which extracts columns of genes from supplementary tables. Genes are given as human symbols even where the study used another organism, and not in the table's order.

Genes (2137): A4GALT AAMP AASDHPPT ABCA1 ABCA2 ABCA3 ABCC2 ABCC8 ABCD1 ABCE1 ABHD4 ABL1 ABT1 ACACB ACBD4 ACO2 ACOT13 ACOT7 ACP1 ACSF2 ACSL3 ACSL6 ACTB ACTL6B ACTN2 ACTR10 ACTR1A ACTR2 ACTR3B ADA2 ADAM22 ADAM23 ADAM28 ADAMTS9 ADAP2 ADCY1 ADCY7 ADCY8 ADD3 ADGRB3 ADGRG1 ADGRL3 ADH5 ADK ADRA2C ADSL AEBP1 AGBL5 AGFG1 AGGF1 AGK AGTR1 AHCY AHI1 AHNAK2 AHSP AIM2 AIP AJAP1 AK5 AKR1A1 AKR1B1 AKT3 AKTIP ALAD ALB ALDH5A1 ALDOA ALG5 ALG6 ALG8 ALKBH4 ALPI ALS2CL AMBP AMD1 AMOTL2 AMPH AMZ2 ANAPC13 ANGPT2 ANK2 ANKMY2 ANKRD36B ANKRD46 ANKZF1 ANO3 ANP32B ANP32D ANXA2 ANXA6 ANXA7 AOC2 AOC3 AP1S1 AP1S2 AP3B2 AP3M2 AP5M1 APC APH1A APLNR APLP2 APOA4 APOC1 APOO AQP6 ARAP1 ARF4 ARFGEF2 ARHGAP32 ARHGAP44 ARHGEF16 ARHGEF3 ARHGEF40 ARHGEF7 ARHGEF9 ARIH1 ARL4C ARL6IP1 ARL8B ARMC1 ARMCX1 ARMCX2 ARPC1A ARPC3 ARPC5L ARPIN ARPP19 ARPP21 ARTN ASAH1 ASB6 ASB9 ASCC3 ASCL1 ASCL3 ASF1A ASH2L ASNS ASNSD1 ASPH ASTN1 ATM ATN1 ATOSB ATP10A ATP11A ATP1A1 ATP2A2 ATP2B2 ATP2B3 ATP2C1 ATP5F1A ATP5F1B ATP5F1C ATP5F1D ATP5IF1 ATP5MC3 ATP5MG ATP5MJ ATP5PB ATP5PD ATP5PF ATP5PO ATP6AP1 ATP6AP2 ATP6V0A2 ATP6V0B ATP6V0C ATP6V0D1 ATP6V1A ATP6V1B2 ATP6V1C1 ATP6V1D ATP6V1E1 ATP6V1G2 ATP6V1H ATP8A2 ATP8B1 ATP8B2 ATPAF1 ATR ATRNL1 ATRX ATXN10 AUH AVL9 AVPI1 AZIN1 B3GNT3 B4GALT6 B4GAT1 BABAM1 BABAM2 BACH2 BASP1 BAZ1A BAZ2A BBS7 BBX BCAN BCAS1 BCAS2 BCAT2 BCL11A BCL2 BCLAF1 BCORL1 BDNF BEST2 BEX1 BEX3 BEX4 BEX5 BGN BHLHE41 BIN1 BIRC5 BIRC7 BIVM BLM BMERB1 BMP1 BMP15 BMP2 BMP2K BMP6 BMP7 BNIP3 BOK BOLA3 BPTF BPY2 BRAP BRD2 BSN BTBD8 BTF3 BTN2A1 C10orf88 C11orf24 C11orf58 C1QB C1QBP C1QTNF1 C1orf159 C1orf216 C2CD5 C5orf22 C8G CA12 CA7 CAB39 CABP1 CACFD1 CACNA1D CACNA1G CACNA2D3 CACNG3 CADM4 CADPS CADPS2 CALB1 CALCA CALD1 CALM1 CALML4 CALU CALY CAMK1G CAMKK2 CAMTA1 CANT1 CAP2 CAPN15 CAPN2 CAPN3 CAPRIN2 CAPZA2 CARTPT CASD1 CASP6 CAT CAV1 CAVIN1 CBFA2T2 CBFB CBLB CCDC152 CCDC28A CCDC28B CCDC47 CCDC85C CCDC9 CCDC91 CCK CCL11 CCL16 CCNA1 CCNB2 CCNC CCNH CCSER2 CCT2 CCT4 CD163 CD1D CD200 CD22 CD226 CD248 CD300A CD3D CD40 CD44 CD58 CD5L CD84 CD86 CDA CDC14B CDC20 CDC27 CDC37 CDC37L1 CDC40 CDC42 CDC42BPA CDC42EP4 CDC50A CDC7 CDH1 CDH10 CDH15 CDK10 CDK13 CDK17 CDK19 CDK2 CDK20 CDK5 CDK7 CDO1 CEACAM1 CEACAM7 CELA3A CENPM CENPN CEP15 CEP350 CEP63 CEP72 CERS6 CETN2 CFAP20 CFB CFDP1 CFLAR CGREF1 CHCHD2 CHCHD7 CHGB CHI3L1 CHL1 CHMP2A CHMP5 CHN1 CHP1 CHRNA10 CHRNA4 CHST3 CHSY1 CIDEA CIRBP CISD1 CISD2 CITED1 CITED2 CLCA2 CLCF1 CLCN4 CLCN6 CLCN7 CLDN11 CLDN15 CLDN5 CLGN CLIC1 CLN8 CLU CMAS CMKLR2 CMSS1 CNBP CNGB3 CNKSR1 CNKSR2 CNN2 CNOT2 CNOT8 CNR1 CNTNAP2 COA3 COL11A2 COL3A1 COL4A3 COL6A1 COL6A2 COMT COPS2 COPS3 COPS4 COPS5 COPS6 COPS7A COPS8 CORO1B CORT COX11 COX15 COX4I1 COX5A COX5B COX7A1 COX7B COX7C COX8A COXFA4 CPEB1 CPQ CPT1A CRCP CRELD1 CRMP1 CRP CRX CRYAA CRYBG2 CRYM CRYZ CS CSE1L CSF1 CSHL1 CSNK1A1 CSNK1G3 CSNK2A1 CSNK2B CSPG4 CSRNP1 CSRNP2 CSTF1 CTAG2 CTBP2 CTDSP2 CTLA4 CTRC CUL2 CWH43 CX3CL1 CXCR6 CYC1 CYFIP2 CYP1A2 CYP2C9 CYP2D6 CYP3A4 CYP4F12 CYP7A1 CYRIA CYRIB CYTL1 DAAM2 DALRD3 DAO DAPK1 DAZAP2 DBP DCAF6 DCHS1 DCLK1 DCLRE1A DCLRE1C DCN DCPH1 DCTD DCTN3 DCTN6 DDAH2 DDR2 DDX1 DDX10 DDX18 DDX19A DDX3X DDX41 DDX52 DEGS1 DENND2A DENR DGKB DHPS DHX34 DHX57 DIPK1A DKK3 DLC1 DLD DLGAP2 DMXL2 DNAH3 DNAI1 DNAI4 DNAJA4 DNAJC2 DNAJC22 DNAJC6 DNM1L DNM3 DOCK2 DOCK3 DOCK6 DOCK9 DOHH DOK1 DOK5 DOP1A DPM1 DPP6 DRD2 DRD3 DROSHA DSPP DST DSTN DSTYK DTNA DTX3 DUOX1 DUSP23 DUSP3 DUSP6 DVL2 DYNC1I1 DYNC1I2 DYNC1LI1 DYNC2H1 DYNC2LI1 DYNLL1 DYNLT3 DYSF DZIP3 EAPP EBI3 EBP ECE1 ECH1 ECPAS EDAR EEF1A2 EEF1D EFEMP2 EFHD1 EFNA1 EFNB3 EHBP1 EHD1 EID1 EIF1B EIF2AK1 EIF4B EIF4E EIF4H EIF5B ELAC2 ELAVL1 ELAVL3 ELAVL4 ELF3 ELK3 ELOC ELOVL4 EMC10 EMC3 EMC4 EMC7 EMC8 EMID1 EMP1 ENC1 ENGASE ENO2 ENOPH1 ENOX2 ENSA ENTPD2 ENTPD3 ENTPD4 EOLA2 EPB41L3 EPB41L4A EPB41L4B EPB42 EPDR1 EPHA5 EPOR EPS15 EPS8 ERBB2 ERC2 ERLEC1 ERP29 ESM1 ESR1 ETFA ETFB ETV7 EVA1B EXD3 EXOC1 EXOC7 EXOG EXOSC9 EXTL2 EZR F2RL1 F2RL3 FABP3 FADS3 FAHD2A FAIM2 FAM107A FAM120C FAM162A FAM193B FAM20B FAM234B FAM3C FAM50B FAR2 FARP1 FARP2 FASTKD5 FBL FBXL22 FBXO11 FBXO21 FBXO28 FBXO3 FBXO31 FBXO34 FBXO9 FBXW12 FBXW7 FCER2 FCF1 FCGRT FDPS FEM1B FERMT2 FGD2 FGF1 FGF13 FGF9 FGFR1 FH FHL1 FHL2 FHL3 FIBP FIG4 FKBP1B FLI1 FLNA FLNC FMN2 FN1 FNBP1 FNBP4 FNDC8 FNIP1 FOCAD FOSL2 FOXE1 FOXJ1 FOXO1 FOXO4 FRMD4B FRMD8 FTO FTSJ1 FUT7 FXYD2 FXYD6 FZD3 G3BP2 GABARAPL1 GABARAPL2 GABBR2 GABRA1 GABRB3 GABRG2 GAD1 GAD2 GAL3ST4 GAP43 GAPDH GAREM2 GARRE1 GAS1 GAS2L1 GATA4 GCC1 GCC2 GDE1 GDPD2 GEMIN2 GET1 GET3 GFAP GGCX GHITM GIMAP5 GJA8 GJB3 GLDC GLI1 GLO1 GLOD4 GLRA1 GLRB GLRX GLRX2 GLS GLS2 GMPS GNAL GNAS GNB5 GNG3 GNL3L GOLGA8A GOLIM4 GOLPH3L GOLT1B GOT1 GOT2 GP9 GPATCH8 GPC1 GPI GPR15 GPR20 GPR22 GPR45 GPRASP1 GPX4 GRIA3 GRIN1 GRIN2A GRIN2C GRK4 GRM1 GRM4 GRM5 GRPEL1 GSAP GSDMD GSKIP GSN GSTA4 GSTT4 GTF2H3 GTSE1 GUCY1B1 GULP1 GYG1 GYPC H2AJ H2AZ1 H4C9 HAND1 HAO1 HAUS5 HBD HBZ HCCS HDAC1 HDAC7 HECTD1 HEG1 HERC1 HEYL HGF HHEX HIBCH HIGD1A HIKESHI HINT1 HIP1R HIPK2 HIVEP1 HK1 HLA-DMB HLF HLTF HMGCR HMGCS1 HMGN4 HMMR HNF4A HNRNPD HNRNPDL HNRNPK HOPX HOXA10 HOXA11 HOXB13 HOXB2 HOXB5 HOXB9 HPCAL4 HPGD HPGDS HPRT1 HPS5 HSD17B1 HSD17B11 HSD17B7 HSP90AB1 HSPA12A HSPA13 HSPA2 HSPA9 HTR2A HTT HUNK IARS1 IBTK ICAM2 ID4 IDH3B IDI1 IFI16 IFI6 IFIT1 IFIT2 IFITM1 IFNA10 IFT25 IGF2BP2 IGF2R IGFBP5 IL10RB IL13RA1 IL15 IL17RA IL17RC IL18 IL1B IL1R1 IL22RA1 IL24 IL2RA IL32 IL3RA IL4 IL6ST IMMT IMPA1 IMPDH2 INA INCENP ING1 INHBB INPP4A INPP5B INPP5F INS INSIG1 INSIG2 INTS6L IPO5 IQGAP1 IQSEC1 IRAG1 IRAK3 IRF1 IRF7 ISCA1 ISCU ITFG1 ITGA10 ITGA5 ITGAL ITGB4 ITGB8 ITPKB ITPR1 ITSN2 JADE1 JAK1 JAK3 JAKMIP1 JAM3 JPT1 KALRN KANK1 KANK2 KANK3 KARS1 KAT6A KCNAB2 KCND3 KCNE4 KCNG2 KCNH6 KCNJ13 KCNN4 KCNQ1 KCNV1 KDM1A KDM3B KDM4A KDM4B KDM6B KHK KHNYN KHSRP KIAA0040 KIAA0319 KIAA0513 KIAA0930 KIF18B KIF1C KIF2A KIF3A KIF3C KIFAP3 KIFBP KIN KIR2DS1 KIZ KLC1 KLF12 KLF15 KLF7 KLHDC3 KLHL22 KLHL6 KLK13 KLK2 KLKB1 KLRB1 KMT2D KMT5B KNG1 KNOP1 KPNA1 KPNA2 KRT14 KRT81 LAD1 LAMB1 LAMP2 LAMTOR5 LAT LBP LCMT1 LCMT2 LDAH LDB2 LDB3 LDHA LDHB LDHC LDLRAD4 LDLRAP1 LDOC1 LEF1 LETMD1 LGI1 LGMN LHX3 LIG3 LILRA2 LILRA4 LILRB5 LIN7A LIPT1 LITAF LMNA LMO4 LMOD1 LOC728743 LPAR1 LPP LRBA LRCH3 LRCH4 LRFN5 LRP12 LRPAP1 LRPPRC LRRC1 LRRC14 LRRC37A3 LRRC47 LRRC49 LRRC8B LRRFIP1 LRTM1 LTA LTB4R LTB4R2 LTBP1 LTN1 LUC7L3 LYN LZTFL1 LZTS1 MACF1 MACROH2A1 MAFF MAGED1 MAGEL2 MAGI1 MAGI2 MAN1A1 MAN2B1 MAP1LC3B MAP2K1 MAP2K4 MAP2K7 MAP3K11 MAP3K12 MAP4 MAP4K4 MAP7D3 MAPK1 MAPK10 MAPK12 MAPK9 MAPRE3 MARCHF6 MARF1 MARK1 MASP1 MAST2 MAST3 MAT1A MAT2B MBP MCTS1 MDC1 MDH1 MDH2 ME2 ME3 MECOM MECR MED13L MED14 MED16 MED7 MEF2A MEF2C MEGF6 MERTK MEST METAP2 METTL13 MFAP3L MFHAS1 MGST3 MIA2 MICAL2 MICALL2 MIF MIIP MINDY1 MIOS MIPEP MKKS MKNK2 MKRN1 MKRN3 MLC1 MLLT11 MLLT3 MMADHC MMP11 MMUT MNAT1 MOAP1 MOB4 MOBP MOCS2 MORF4L1 MOSPD1 MPC1 MPC2 MPP1 MPV17 MPZ MRE11 MROH9 MRPL15 MRPL39 MRPL41 MRPL46 MRPL9 MRPS12 MRPS22 MRPS28 MRPS30 MRPS33 MS4A3 MS4A7 MT1E MT1F MT1G MT1H MT1M MT1X MT2A MTAP MTCL1 MTHFD1 MTMR2 MTMR4 MTMR7 MTMR9 MTPAP MTX2 MUC1 MUC13 MUC3B MUSK MVB12B MVK MYB MYBPC2 MYCN MYCT1 MYH10 MYH11 MYH14 MYH9 MYL1 MYL12B MYL3 MYLIP MYO10 MYO16 MYO1A MYO5A MYT1L MZB1 MZT2B N4BP1 N4BP2L2 NAA20 NAA35 NACA NAE1 NAP1L2 NAP1L3 NAPA NAPB NARS1 NARS2 NBEA NCALD NCBP2AS2 NCDN NCKAP1 NCR3 NCS1 NDE1 NDFIP1 NDFIP2 NDRG4 NDUFA1 NDUFA10 NDUFA13 NDUFA2 NDUFA5 NDUFA7 NDUFA8 NDUFA9 NDUFAB1 NDUFAF1 NDUFAF3 NDUFB1 NDUFB4 NDUFB5 NDUFB8 NDUFC1 NDUFS3 NDUFS4 NDUFV1 NDUFV2 NECAP1 NEDD4 NEDD4L NEDD8 NEFL NEFM NELL1 NELL2 NENF NETO2 NEUROD6 NFASC NFATC1 NFATC4 NFIB NFIC NFKBIA NFKBIB NFYA NID1 NIF3L1 NIN NIPA2 NIPBL NIPSNAP2 NIPSNAP3B NKTR NKX2-2 NLGN3 NLN NME1 NME7 NMNAT2 NMNAT3 NMT2 NOAZFP NOCT NOLC1 NONO NOS1 NOTCH1 NOTCH3 NOX4 NPAP1 NPAS3 NPC1L1 NPDC1 NPEPPS NPR1 NPRL3 NPTX1 NPTX2 NPY5R NR1H3 NR1I2 NR2F6 NR3C2 NR4A2 NR6A1 NRCAM NRG1 NRN1 NRP1 NRSN2 NRXN1 NRXN3 NSA2 NSFL1C NSG1 NSG2 NSL1 NSUN6 NTPCR NUDC NUDT11 NUDT4 NUMA1 NUP155 NUP54 NUPR1 NUTM1 NVL NXN NXPH3 NXT2 OAT OBSCN OCIAD1 OCRL ODF1 OGDH OLA1 OLAH OPA1 OPCML OPN3 OPTN OR2H2 OR2J2 OR3A2 OTUD3 OTUD4 OXCT1 OXR1 PABPC3 PACS2 PADI1 PAFAH1B1 PAIP2 PAK1 PAK6 PALM PAM PAPSS1 PARD3 PARL PARP1 PARP2 PAX3 PAX6 PAX8 PBXIP1 PCBP2 PCCA PCDH9 PCDHGA10 PCGF2 PCLO PCMT1 PCNT PCP4 PCSK1 PCSK2 PCSK5 PCSK6 PDC PDCD2 PDCD6 PDE1C PDGFB PDGFRB PDHA1 PDHB PDHX PDK3 PDLIM4 PDLIM7 PDS5B PEBP1 PECAM1 PEG10 PEG3 PEX10 PEX11B PEX19 PEX3 PFDN2 PFDN4 PFDN5 PFKFB2 PFKM PFKP PFN2 PGAM1 PGAM2 PGAP4 PGD PGF PGGHG PGK1 PGK2 PGLS PGLYRP4 PGRMC1 PGRMC2 PHEX PHF1 PHF14 PHF20 PHF24 PHIP PHKA2 PHLPP1 PI4KA PID1 PIERCE1 PIEZO1 PIEZO2 PIGC PIGR PIN1 PIP4K2A PIP4K2C PITPNB PITRM1 PKN2 PKP4 PLAGL2 PLAUR PLCB2 PLCE1 PLCH1 PLCL2 PLD3 PLEC PLEKHA4 PLEKHB2 PLEKHF1 PLK2 PLN PLP2 PLPBP PLPP3 PLPPR4 PLSCR4 PLXNB1 PMEPA1 PMP2 PNISR PNMA1 PNMA2 PNMA8A PODNL1 POLH POLR1B POLR2B POLR2C POLR2E POLR2K POMGNT1 POP4 POP5 POP7 POR POU2F2 POU5F1B POU6F1 PPA2 PPARD PPEF1 PPFIA4 PPFIBP1 PPFIBP2 PPIA PPIC PPIL2 PPIL6 PPM1E PPM1H PPME1 PPP1CB PPP1R11 PPP1R12A PPP1R2 PPP1R26 PPP1R7 PPP2CA PPP2R1B PPP2R2B PPP2R5A PPP3CA PPP3CB PRB3 PRDM2 PRDX2 PRDX3 PRELP PREPL PRKACA PRKAR1A PRKAR2B PRKCB PRKRA PRKX PRLH PRMT2 PRMT2IP PRMT7 PRNP PROX1 PRPF31 PRPF40A PRPS1 PRR11 PRR3 PRRC2C PRSS3 PSD4 PSG9 PSMA1 PSMA2 PSMA5 PSMA7 PSMB2 PSMB4 PSMB5 PSMB7 PSMC1 PSMC4 PSMC6 PSMD1 PSMD10 PSMD11 PSMD12 PSMD14 PSMD4 PSMD6 PSMD8 PSME3 PTAFR PTCH1 PTCRA PTDSS1 PTDSS2 PTER PTGDR2 PTGER3 PTH1R PTH2R PTMA PTP4A3 PTPN13 PTPN21 PTPN4 PTPRH PTPRM PTPRN2 PTPRO PTPRT PURA PVALB PVR PXDC1 PXN PYCR1 PYGB QKI R3HDM1 R3HDM4 RAB11A RAB13 RAB14 RAB1A RAB22A RAB2A RAB3B RAB40AL RABEP1 RABGAP1L RAC1 RAD23B RAD51C RAI14 RALBP1 RALGAPB RALYL RAN RANBP3 RANBP9 RAP1GAP2 RAP1GDS1 RAP2C RAPGEF3 RARA RASA1 RASGRF1 RASGRP3 RASL12 RBFOX1 RBFOX2 RBL1 RBM34 RBM38 RBM48 RBP3 RBPMS RCAN2 RCC1L RCN2 RECQL4 REEP1 REEP5 RER1 REV1 RFC3 RFTN1 RFX4 RGS10 RGS13 RGS16 RGS3 RGS4 RGS7 RHOBTB3 RHOD RHOQ RIDA RIGI RIMBP2 RIMS3 RIN3 RIPOR1 RNASET2 RNF114 RNF122 RNF125 RNF14 RNF187 RNF34 RNF41 RNF6 RNGTT RNMT RO60 ROCK2 RPA3 RPA4 RPGRIP1L RPH3A RPL15 RPL18 RPL22 RPL26L1 RPL35A RPL39L RPRM RPS6 RPS6KA1 RPS6KC1 RPS7 RPUSD2 RRAD RRAGA RRAGB RRBP1 RRP12 RSL24D1 RTCA RTL8C RTN1 RTN3 RUNX2 RUNX3 RUVBL2 RWDD2B RXRA RYBP RYR2 SACS SAMD4A SAMD9 SAMSN1 SAP18 SARAF SASH1 SAT1 SATB2 SC5D SCAF11 SCAF4 SCAND1 SCARB2 SCFD1 SCG3 SCG5 SCIN SCN2A SCN2B SCN3B SCN4A SCN8A SCT SCUBE3 SDHAF3 SDHC SDHD SEC22B SEC31A SEC61A2 SECISBP2L SEH1L SELENOP SELENOT SEPTIN6 SEPTIN8 SERINC1 SERINC2 SERPINB13 SERPINE1 SERPINI1 SEZ6L SEZ6L2 SFI1 SFSWAP SFTPB SFTPD SGCA SGPL1 SGSM2 SH3BP1 SH3BP2 SH3BP5 SH3GL2 SHANK2 SHFL SIDT1 SIGLEC16 SIGLEC7 SIKE1 SIRPG SIVA1 SIX4 SKAP1 SKI SKIC2 SKIC8 SKP1 SLAMF7 SLC11A2 SLC12A5 SLC12A7 SLC12A8 SLC16A5 SLC17A7 SLC17A9 SLC19A1 SLC1A1 SLC1A2 SLC1A4 SLC1A5 SLC22A13 SLC22A17 SLC25A12 SLC25A16 SLC25A20 SLC25A3 SLC25A34 SLC25A36 SLC25A4 SLC25A5 SLC26A3 SLC27A6 SLC29A2 SLC2A3 SLC2A5 SLC30A3 SLC30A9 SLC31A2 SLC34A1 SLC35A5 SLC35B1 SLC35D1 SLC35D2 SLC35E1 SLC35G2 SLC38A12 SLC3A1 SLC44A4 SLC49A3 SLC4A2 SLC4A4 SLC6A1 SLC6A12 SLC6A8 SLC9A2 SLC9A5 SLC9A6 SLCO1A2 SLCO2B1 SLCO3A1 SLIT3 SLITRK3 SLITRK5 SMAD5 SMAD6 SMAP1 SMCP SMG5 SMG6 SMIM14 SMIM19 SMN1 SMURF2 SNAP23 SNAP25 SNAP91 SNCA SNCB SND1 SNRK SNRNP27 SNRPB SNRPB2 SNU13 SNX10 SNX22 SNX3 SOD1 SOD3 SON SORL1 SOX10 SOX21 SPAG9 SPARC SPATA1 SPATA7 SPCS1 SPDL1 SPEN SRD5A1 SRM SRP19 SRP54 SRPK1 SRPK2 SRPRB SRRM2 SRRT SS18L1 SSB SSBP1 SST SSX2IP SSX3 ST18 ST3GAL4 ST6GALNAC5 ST8SIA5 STAB1 STAB2 STAT1 STAT4 STAU2 STC1 STEAP3 STK11 STMN1 STMN2 STMN3 STMN4 STON1 STRAP STX10 STX3 STXBP1 STXBP5L STYK1 SUB1 SUCLA2 SULT1A1 SULT4A1 SUMO3 SUPT3H SUPT4H1 SUPT7L SURF2 SV2A SV2B SVIL SYBU SYCP2 SYN1 SYN2 SYNGR3 SYNJ1 SYNJ2 SYT1 SYT12 TAC1 TACR2 TAGLN2 TAGLN3 TAL1 TBC1D16 TBC1D2B TBC1D30 TBC1D9 TBL1X TBR1 TBX10 TBX2 TBXA2R TCAP TCEA2 TCEAL1 TCEAL2 TCERG1 TCF12 TCF15 TCF3 TCF7L1 TCIRG1 TCP11 TCP11L1 TDP2 TEAD3 TERF2IP TEX261 TF TFDP3 TFEB TFPI TFRC TGFB1I1 TGFB3 TGFBR3 TGIF1 THRA TIMM17A TIMM17B TIMM8A TIMP3 TJP1 TJP2 TLK1 TLL2 TLX3 TM2D3 TM4SF20 TM6SF1 TM9SF2 TMBIM6 TMED3 TMEM120B TMEM135 TMEM14A TMEM178B TMEM230 TMEM35A TMEM40 TMEM41B TMEM47 TMEM59L TMEM70 TMEM97 TMOD1 TMT1A TMX4 TNFAIP2 TNFAIP3 TNFRSF1B TNFRSF21 TNFRSF25 TNIP1 TNPO1 TNS1 TNS3 TOB2 TOMM20 TOMM34 TOMM70 TOX3 TPD52 TPGS2 TPI1 TPM1 TPMT TPR TRA2A TRAF3IP2 TRAFD1 TRAPPC10 TRAPPC11 TRAPPC12 TREM2 TRHDE TRIM36 TRIM37 TRIO TRIOBP TRIP11 TRIP12 TRIP13 TRMT10C TRMT61A TRPC1 TSLIG3A TSN TSNAX TSPAN32 TSPAN4 TSPAN8 TSPO TSPYL1 TSPYL5 TTC28 TTC38 TTC9 TTL TTLL1 TUBA1B TUBA1C TUBA4A TUBB TUBB3 TUBB4B TUBG2 TUBGCP4 TULP3 TUSC3 TXLNB TXN TXNDC9 TXNL1 TXNL4A U2SURP UBA5 UBE2B UBE2D2 UBE2E1 UBE2E3 UBE2K UBE2N UBE2V2 UBE3A UBQLN2 UBXN8 UCHL1 UCHL5 UFC1 UGP2 ULBP2 UNC50 UNG UQCR10 UQCRC1 UQCRC2 UQCRFS1 UROD USO1 USP34 USP46 USP9X UTP18 VAMP2 VAMP5 VASP VBP1 VCAN VDAC1 VDAC2 VDAC3 VDR VEZF1 VGLL4 VIM VLDLR VPS13D VPS28 VPS35 VPS37A VPS41 VPS51 VPS8 VSNL1 VSX1 VTI1B WARS1 WAS WASF1 WBP4 WDHD1 WDR37 WDR47 WDR7 WDR74 WDTC1 WIZ WNK1 WNT11 WNT5A WNT6 WWC3 WWTR1 XK XPNPEP2 XRCC1 XRCC6 XYLT2 YBX1 YBX3 YIPF1 YIPF2 YJU2 YLPM1 YME1L1 YPEL1 YPEL5 YWHAB YWHAH YWHAZ ZBBX ZBTB1 ZBTB11 ZBTB20 ZBTB34 ZBTB7A ZC3H13 ZC3H15 ZC3H7B ZCCHC24 ZCCHC4 ZDHHC24 ZDHHC4 ZFP36L2 ZFR ZHX3 ZIC1 ZMYM4 ZNF117 ZNF124 ZNF133 ZNF222 ZNF226 ZNF264 ZNF3 ZNF318 ZNF365 ZNF415 ZNF440 ZNF473 ZNF500 ZNF567 ZNF589 ZNF611 ZNF652 ZNF717 ZNF771 ZNF813 ZP2 ZSCAN12 ZWILCH
Column: 41598_2018_20959_MOESM2_ESM.xlsx-Supplementary_Table_S6-Unnamed_8
Caption: Supplementary Dataset 1

Genes (999): A2ML1 A4GALT ABCA5 ABCB1 ABCC2 ABCG2 ABHD4 ACAT2 ACER2 ACOX2 ACSBG1 ACSF2 ACSL5 ACTA2 ACTMAP ACVR1C ACVRL1 ADAM28 ADAM33 ADAMTSL5 ADCYAP1 ADGRF5 ADGRG1 ADGRL4 ADH1B ADORA2A ADRA2C AEN AFAP1L1 AFAP1L2 AIFM3 AK9 AKR1C2 AKT1S1 ALDH4A1 ALKBH8 ALPL AMOT AMZ1 ANGPT2 ANGPTL4 ANKLE1 ANKRD30A ANKRD40 ANKRD9 ANO2 ANTXR1 ANXA3 AP1AR AP1S1 AP1S2 APCDD1 APLF APOL2 APOLD1 AQP6 ARHGAP31 ARHGEF26 ARID5A ARL4C ARMC10 ASAP3 ASB2 ASCL1 ASIC4 ASPNAT ASRGL1 ATOH8 ATP1A4 ATP1B2 ATP6V1B2 ATP6V1C1 ATP8A2 ATP8B4 B4GALT2 B4GALT6 BACE2 BAG3 BBS12 BCAM BCAN BCAT1 BCAT2 BCL6 BCL6B BCL9L BEND5 BEND7 BEX5 BGN BHLHE22 BMP6 BMP7 BNIP3 BOC BTBD3 C14orf180 C16orf89 C17orf67 C1QL1 C1QL3 C1QTNF1 C1QTNF6 C2orf80 C8orf82 CA10 CABCOCO1 CABLES1 CACHD1 CACNB1 CACNB4 CACNG4 CACNG5 CACNG7 CALB1 CALB2 CALD1 CAMK1G CAPN15 CARTPT CASZ1 CAVIN1 CAVIN2 CBLN4 CCDC102A CCDC120 CCDC184 CCDC39 CCN2 CCNA1 CD151 CD34 CD6 CDC14A CDC40 CDH13 CDH24 CDH5 CDH7 CDNF CDS1 CENPB CERS6 CGAS CGNL1 CHDH CHIC1 CHL1 CHML CHST11 CHST3 CHST6 CIC CLCF1 CLDN5 CLEC14A CLEC4A CLEC4E CLEC9A CLGN CLVS1 CMAS CNN1 CNN2 CNR1 CNTFR CNTNAP2 CNTNAP4 COBLL1 COL14A1 COL17A1 COL18A1 COL1A1 COL1A2 COL27A1 COL3A1 COL4A1 COL4A2 COL4A4 COL5A3 COL6A2 COL8A1 COPS4 COX11 COX16 CPT1A CRBN CRIP1 CROT CRYBA1 CSF1 CSPG4 CST3 CTDSP2 CTNS CTXN3 CWC15 CX3CR1 CYB5R3 CYP20A1 CYP21A2 CYP2D6 CYYR1 DCBLD1 DCHS1 DCK DCLK1 DDIT4L DDR2 DENND2C DES DIO2 DIPK2B DLL1 DLL4 DNAH11 DNAJB1 DNAJC19 DOCK6 DPP6 DUSP4 DUSP8 DUSP9 DYNLT3 EFNB1 EGFL7 EHD2 EHD4 EHF EID1 EIF5A2 ELAVL2 ELFN2 ELMOD1 ELN ELOVL4 EMCN EMID1 EMILIN1 EMP2 EMX2 ENC1 ENG ENHO ENPP5 EPAS1 EPB41L3 EPHA2 EPHB4 EPHX1 EPOR EPS8 ERICH3 ESAM ESRRG ETNK2 EVC2 EXOSC7 EYA2 EZR F11R FAM107A FAM135B FAM151A FAM181B FAM20C FAM43B FAM81A FAM89A FAR1 FARSB FBLIM1 FBLN1 FBLN7 FBRS FBXL7 FBXO17 FBXW4 FCGR2C FERMT1 FGF12 FGFRL1 FGL1 FGR FHL5 FKBP10 FLI1 FLNA FLT1 FLT4 FMO2 FMOD FN1 FNDC9 FOXC1 FOXF1 FOXF2 FOXO4 FOXQ1 FSTL5 FUT2 FXYD1 FXYD3 FZD1 FZD4 FZD8 FZD9 G0S2 GABRA1 GABRA4 GABRE GABRG2 GAD1 GAD2 GAS1 GAS2L1 GATA2 GATAD2A GDAP1 GDF1 GDF11 GEM GFRA1 GFRA2 GGT5 GIMAP7 GJA4 GJD2 GLI2 GLIPR1 GLIS1 GLIS2 GLRA3 GNA12 GNG11 GNG7 GOPC GP1BA GPNMB GPR137 GPR146 GPR153 GPR22 GPR4 GPRASP1 GPRASP2 GPRIN3 GPT2 GRIA1 GRIA4 GRIN2C GRTP1 GSKIP GSTO1 GUCD1 GULP1 HCFC1 HCN1 HCRTR2 HECTD2 HEG1 HIF3A HIGD1B HIPK2 HLA-DQA1 HLA-DRB5 HMGCR HOOK1 HPSE2 HS3ST3B1 HS6ST2 HS6ST3 HSD17B1 HSD17B11 HSD3B7 HSPA1A HSPA1B HSPA1L HSPB3 HSPB7 HSPG2 HTR2A HTR2C HTR4 HTR7 HVCN1 HYAL2 IAH1 ICAM2 ID1 IGF1 IGF2 IGFBP2 IGFBP7 IHO1 IL17RB IL18R1 IL1R1 IL20RA IMMP2L IMPA2 INPPL1 IQGAP3 IRAG1 IRAG2 IRAK3 ISYNA1 ITGA1 ITGA10 ITGA11 ITGA5 ITGA6 ITGA7 ITGB5 ITPKB ITPR3 ITPRIPL2 JADE3 JAG1 JAZF1 JMJD6 KANK2 KANK3 KCNB2 KCNG3 KCNH5 KCNK1 KCNK12 KCNN1 KCNV1 KIF1C KIF5B KITLG KLF15 KLF2 KLF4 KLHL14 KLHL36 KREMEN1 L2HGDH LAMA1 LAMA5 LAMB2 LATS2 LDLRAD2 LDLRAD3 LEF1 LFNG LHFPL1 LHX2 LIMD1 LIME1 LIN9 LONRF2 LOXL1 LRFN3 LRP10 LRP3 LRP4 LRP5 LRRC2 LRRC32 LRRC8A LRRN1 LSM11 LSMEM1 LTBP2 LTBR LZTFL1 MAFF MAMDC4 MAP2K3 MAP3K6 MAP9 MAPK4 MAPKAPK2 MAPKAPK3 MARVELD2 MAT2B MAVS MBD3 MCF2 MCM2 MCRIP2 MCTP1 MDH1B MEAF6 MECOM MET METRN METRNL MEX3A MFHAS1 MFSD2A MGAM MGLL MGP MICALL2 MICU3 MID1 MIDN MKNK2 MLC1 MMD2 MMRN1 MMRN2 MOB3C MPST MRAP2 MRO MSRB3 MSX1 MT1A MT1M MTMR7 MTSS2 MUC20 MXD4 MYBPH MYH11 MYL9 MYLK3 MYO10 MYO1C MYOM1 MYORG MZT1 NACC2 NAGS NAIP NALF2 NAP1L2 NAP1L5 NAPB NCALD NCAN NDFIP1 NDRG2 NDUFA5 NDUFAF2 NDUFAF5 NECAB1 NECTIN2 NEDD4 NEDD4L NEK6 NES NEUROD6 NFATC3 NFATC4 NFIA NFKB2 NFKBIA NHERF1 NHERF2 NHSL3 NIBAN2 NID1 NIPAL2 NLGN2 NME7 NOS3 NOSTRIN NOTCH2 NOTCH3 NOTCH4 NPR1 NPRL3 NPY5R NQO1 NR2E1 NR2F1 NRG1 NRN1 NRSN1 NT5DC2 NTN1 NTNG1 NUDT11 NUDT7 NUF2 NUP210L NWD1 NYNRIN OAF ODAD3 OLFM2 OLFML2A OLR1 OMA1 OSBPL3 OSMR OXR1 OXTR P2RY12 PAIP2B PAK4 PALLD PALM PAPSS2 PAQR5 PARD3 PARD6G PCDH18 PCDH19 PCDH8 PCDHGA11 PCDHGA2 PCDHGB5 PCDHGB6 PCDHGB7 PCDHGC3 PCP4 PCSK1 PDE10A PDE11A PDE1A PDGFRB PDLIM1 PDP1 PEAR1 PECAM1 PELO PER1 PEX3 PEX7 PFN2 PGCKA1 PGF PGGHG PGM2L1 PGPEP1 PHF19 PHKA1 PIGB PIH1D1 PIH1D2 PIP5K1B PKIB PKN3 PKP1 PKP4 PLA1A PLA2G7 PLAC9 PLAT PLCB3 PLCD3 PLCH1 PLCL2 PLCXD3 PLEKHB1 PLEKHM2 PLIN4 PLIN5 PLOD1 PM20D1 PODN PODXL POSTN PPARA PPEF1 PPIE PPM1E PPME1 PPP1R14C PPP1R18 PPP1R1A PPP6R1 PRDM16 PRELP PREX2 PRICKLE1 PRKAA2 PRKACB PRKCH PRKD2 PRKX PRR5 PRX PSAPL1 PSD2 PSG1 PTCH1 PTER PTGES PTH1R PTPN12 PTPRB PTPRO PXDC1 PYCR1 PYGM PYROXD2 QPCT RAB13 RAB27B RAB29 RAB31 RAB37 RAB43 RADIL RAI14 RANBP3L RASIP1 RASL12 RASSF3 RAVER1 RBM11 RBM38 RBMS2 RBP4 RBPMS RCAN2 RECQL4 RELA RELL1 REP15 REPIN1 RETREG1 RFK RFLNA RFLNB RFX4 RGL3 RGMA RGS10 RGS18 RGS8 RGS9BP RHBDD3 RHBDF1 RHBDF2 RHOBTB1 RHOJ RHPN2 RIN2 RIN3 RIPOR3 RLIG1 RLIM RND2 RNF208 RNLS RNMT ROBO2 ROBO4 ROM1 ROS1 RSPO2 RTCA RTKN2 RXRA S1PR1 SALL3 SAMD4A SAMD4B SASH1 SBNO2 SCAMP1 SCARF1 SCG2 SCN8A SCN9A SCOC SDC3 SDC4 SEC14L1 SELENON SEMA3F SEMA4B SEMA6B SERAC1 SERHL2 SERPINH1 SERTM1 SH2B3 SH3BP2 SH3PXD2B SHC1 SHE SIPA1 SIX5 SKI SLC12A1 SLC15A2 SLC19A3 SLC25A1 SLC25A18 SLC2A1 SLC2A10 SLC2A13 SLC2A4 SLC30A1 SLC30A9 SLC3A1 SLC41A1 SLC4A11 SLC4A8 SLC50A1 SLC52A3 SLC5A8 SLC6A11 SLC6A12 SLC75A1 SLC7A10 SLC7A5 SLC8A1 SLC8A3 SLCO4A1 SLFN12 SLIT2 SMAD6 SMO SMOC1 SMOX SMTN SMYD2 SNTA1 SNX10 SNX33 SORCS1 SOWAHA SOX13 SOX18 SOX21 SOX4 SOX9 SPATA21 SPINDOC SPRYD7 SPTSSB SRARP SRP9 SST ST6GALNAC4 ST8SIA6 STAB1 STARD8 STAT4 STEAP4 STH STK40 STOX1 STRBP STS SULT1B1 SUSD1 SUSD4 SV2C SYDE1 SYNE2 SYNJ1 SYT14 SYT15 SYT16 TAFA1 TAGLN TAGLN2 TAL1 TAS2R43 TBC1D3F TBC1D8B TBL1X TBX15 TBX18 TBX19 TBX3 TCEAL7 TCF3 TCF7 TCF7L1 TDRD5 TEAD2 TEAD3 TEAD4 TEK TEP1 TESK1 TEX12 TEX15 TFE3 TGFB1 TGFB1I1 TGFB3 TGFBR2 TGM2 THNSL1 THSD4 TIE1 TIMP3 TINAGL1 TLR4 TM4SF1 TM4SF18 TM6SF1 TMC8 TMCC2 TMCO4 TMEM150A TMEM196 TMEM26 TMEM54 TMUB1 TMX4 TNFRSF10A TNFRSF10D TNFRSF1A TNFSF12 TNIP2 TNNT1 TNS3 TNXB TOMM20 TP53 TP53BP2 TP53I3 TP53INP2 TPBG TPD52 TPD52L1 TRAF3IP2 TRAPPC6B TRHDE TRIM2 TRIM23 TRIM36 TRIM37 TRIM47 TRIM8 TRIP10 TRPC5 TSSK3 TTYH3 TUBA3D TUBB1 TYRP1 UBALD2 UBASH3B UBXN10 UMODL1 UNC5D USF2 USP21 VAMP4 VANGL2 VASN VEGFB VGF VGLL3 VIP VLDLR VPS4B VSIR WASF1 WASF2 WDR24 WFDC1 WIZ WNK1 WSCD1 WWTR1 XRCC3 YAP1 YBX3 YEATS4 YWHAZ ZBTB7B ZDBF2 ZDHHC23 ZDHHC8 ZFAND3 ZHX2 ZIC2 ZIC3 ZIC5 ZMIZ1 ZNF184 ZNF25 ZNF33B ZNF358 ZNF365 ZNF385A ZNF423 ZNF467 ZNF483 ZNF513 ZNF540 ZNF552 ZNF575 ZNF703 ZNF711 ZNF750 ZNF765 ZNF768 ZNG1B ZNRF3 ZSWIM7 ZWILCH
Column: 41598_2018_20959_MOESM2_ESM.xlsx-Supplementary_Table_S7-Differentially-expressed_genes_DEGs_obtained_from_RNA-seq_Data_sets_in_AD
Caption: Supplementary Dataset 1

Genes (701): AASDHPPT ABHD17B ABLIM1 ACAP2 ACE ACSM4 ACTA2 ADAM28 ADAMTS1 ADAMTS9 ADGB ADGRD1 AEN AFG2B AFP AGAP1 AGAP5 AGO1 AKAP10 AKAP12 AKAP13 AKR1C3 ALDOA ALOX5AP AMD1 ANAPC15 ANKIB1 ANKRD30BL ANKRD52 ANKS1B AP1B1 AP3B1 AP5B1 APBB1IP APOBEC3B APOBEC3H APOC1 APOL4 APP AQP3 ARHGAP26 ARHGAP32 ARID3C ARL8B ARMC1 ARMH1 ARMH4 ARNT2 ASB7 ATL1 ATP13A3 ATP1A4 ATP5F1D AURKB AURKC BBC3 BBLN BCAS4 BCHE BCL2L14 BHLHE23 BLNK BMP1 BMP8A BOLA3 BPIFB4 BPIFC BRD3 BRI3BP BRINP2 BZW1 C1GALT1 C1QL4 C1QTNF9B C1orf50 C3orf80 C5orf15 C9orf40 C9orf57 CACNA1H CACNB3 CALD1 CAMK2A CASP10 CASP8 CCDC102B CCDC137 CCDC32 CCDC63 CCND3 CCNL1 CCRL2 CD200 CD8A CD8B CDC42SE2 CDH13 CDH20 CDR2 CDV3 CEACAM7 CECR2 CEND1 CENPB CENPI CFAP77 CFH CFLAR CGRRF1 CHD3 CHEK2 CHLSN CIDEC CLC CLCNKB CLEC4C CLEC7A CLMP CLSPN CLSTN3 CLU CNBD1 CNFN CNN1 CNOT1 CNOT6L COG5 COL15A1 COL22A1 COL24A1 COL4A4 COMMD6 COMP COPA COPG1 COXFA4L3 CPA5 CPAP CPEB4 CPTP CPXM2 CR2 CRISPLD2 CRY1 CSE1L CSK CSTL1 CTBS CTNNA2 CTNNA3 CTNNAL1 CUEDC1 CYTH3 DCAF15 DCUN1D4 DCXR DDX50 DDX56 DEFB108B DEFB136 DHPS DHX30 DKC1 DLC1 DLEC1 DLGAP5 DLL1 DMXL2 DNAH14 DNAJC12 DNAJC13 DNAJC6 DNM3 DOHH DOK5 DPF1 DRC11 DTX2 DUSP12 DUSP15 DYNC1LI1 ECM1 EDC3 EDIL3 EEA1 EFCAB8 EFR3A EHBP1L1 EIF2B3 EMC7 EMD EPB41 EPCAM EPO EPS15 ERBIN ERCC8 ERGIC2 ERI3 ERP29 ESRP1 EXOSC2 EXOSC8 EYA2 EZR F3 F9 FAM156B FAM174B FAM178B FAM227A FBLN2 FBXL17 FBXO34 FBXO43 FCHO1 FES FGF14 FGFR1OP2 FHIP1A FKBP5 FKBP8 FLVCR1 FNDC5 FOXP1 FUT8 GABPB1 GAGE13 GAPDHS GARIN1B GATD3 GCKR GCNT4 GDF9 GGT5 GIMAP2 GK GLB1L GLS2 GLT1D1 GMPS GNG8 GNPNAT1 GNPTAB GOLM1 GPR107 GRIA1 GRN GUCY2D GYS1 H3C2 H4C2 H4C3 HADH HAGHL HAS1 HDGF HDLBP HECW1 HERPUD1 HES2 HHAT HHIP HIGD1C HMGB3 HMGCL HMOX2 HSPB8 HSPG2 HTR5A HYAL4 HYCC1 ICE2 IDH3B IDS IFNE IFT172 IGSF22 IL10RA IL12RB1 IL1RN IL7R INAFM1 INTS13 IRAK4 IRS2 ISCU ITGA6 ITGB1 ITIH1 ITPKA ITPRID1 ITSN1 IWS1 JAZF1 JMJD8 JPH2 JRKL KAZALD1 KCNH2 KCNJ4 KCNK10 KCTD13 KCTD6 KIF4A KIFBP KLF4 KLHDC9 KLRD1 KMT2B KRT23 KRTAP25-1 KRTAP4-2 LAG3 LAMA4 LAMB1 LAMC1 LARS1 LCMT2 LCN2 LDAF1 LEF1 LEFTY2 LGALS12 LGI1 LHCGR LHPP LIN52 LIN7B LMAN2 LRFN2 LRP3 LRRC2 LRRC4C LRRIQ3 LRTOMT LSM6 LSR LTA4H LTBP1 LYNX1 MAMDC2 MANBA MAP4K1 MAP4K5 MAPDA MAPK11 MARCKSL1 MASP1 MATN2 MBL2 MDGA1 MED13 MEGF9 MEIS2 MEOX1 MEPE MESP2 METAP2 METTL24 METTL25 MFAP5 MGAT4C MICAL2 MIS18BP1 MIX23 MMP19 MMS19 MPI MPP2 MPRIP MRPS15 MRPS26 MS4A6A MSANTD4 MSL3 MSX1 MT-CYB MT-ND6 MTFMT MTG2 MX1 MYB MYH14 MYL2 MYLK2 MYO19 MYO1B MYO7B MYOG NAP1L4 NBPF12 NCOA1 NDUFS4 NEDD4L NEK10 NEK6 NEK9 NHP2 NHS NHSL3 NIPA2 NLRP7 NOL10 NOL11 NOTCH2 NPFFR1 NPIPB3 NPPA NR2C2AP NRIP3 NRN1 NSUN5 NT5E NT5M NTAN1 NUBP2 NUMA1 NXPH4 OAZ1 OBSCN OCIAD2 ODAD1 OR1J1 OR1L6 OR2T34 OSCP1 OXGR1 PADI3 PAF1 PAFAH1B1 PAK3 PALD1 PAM PAPOLA PAQR5 PARD6A PARG PBX1 PDCD10 PDE1B PDE6A PDE8A PDK3 PDXDC1 PELP1 PEX14 PFKM PGM1 PHC3 PHKB PHLPP2 PIPOX PKD1 PKDCC PKDREJ PKIG PKNOX2 PKP3 PLA2G4C PLA2G6 PLAAT2 PLAAT5 PLCL1 PLD3 PLEKHG2 PLK5 PLLP PLXNA3 PNCK POLD3 POLR3A POM121L2 POSTN POU6F1 PPA1 PPL PPM1L PPP1CC PPP1R16B PRDM1 PRDM16 PREX1 PRXL2C PSMG1 PTBP3 PTCHD1 PTER PTK2 PTPRT PWWP2A R3HCC1 R3HDML RAB28 RAB32 RAB35 RAI2 RANBP10 RASSF2 RB1CC1 RBBP8NL RC3H2 RCOR2 REG1A REG1B RELA REM2 RFPL2 RHOH RIMBP2 RLIM RMND1 RNASEH2B RNF115 RNF144A RNF182 RNF207 RNF220 RPAP2 RPLP1 RPS16 RPS7 RRM2 RRP1B RSL24D1 RSPH10B2 RSPO2 RSPO3 RTCB RTN2 RUSF1 S100P SACS SAG SAMD4B SAP30L SCAF4 SCAMP2 SEMA5A SEMA6B SERBP1 SERTAD3 SESN1 SETX SEZ6L SF3A3 SGK1 SH3BGR SH3PXD2B SHISA2 SHLD1 SIGLECL1 SIPA1L1 SKOR2 SLC17A6 SLC1A7 SLC22A24 SLC22A9 SLC24A3 SLC25A14 SLC25A17 SLC25A53 SLC2A14 SLC35B2 SLC37A3 SLC38A1 SLC38A10 SLC38A12 SLC43A2 SLC44A5 SLC46A3 SLC5A11 SLC9C1 SLC9D1 SLCO2A1 SMAD2 SMAD3 SMARCD1 SMG1 SNX3 SOD3 SORCS3 SPATA21 SPEN SPIN1 SPOUT1 SPP2 SPPL2A SRF SRP68 SRSF11 SSB SSX2IP STARD13 STAT5A STK3 STK40 STRAP STX10 STX1B STX8 STXBP1 STYK1 SYNDIG1 SYNE3 TBC1D15 TBC1D21 TBC1D31 TBC1D32 TBCE TBPL2 TBX15 TCEA2 TCF7 TENM3 TFF1 TGFBR3L THUMPD2 TIGAR TLE5 TLR10 TM4SF5 TMC5 TMEM107 TMEM123 TMEM126A TMEM132C TMEM132D TMEM198 TMEM39B TMEM94 TMEM9B TNC TNFRSF13B TNFRSF1A TNNI1 TOMM40 TOX2 TPT1 TRAPPC4 TRDMT1 TRIM36 TRIM66 TRIP11 TRIT1 TRMT1 TRMT2B TRMT6 TROAP TRPV2 TRRAP TSN TSPAN32 TSTD3P TTC3 TTC39B TTLL7 TTLL9 TTPAL TTYH2 TXNDC8 UBAP2L UBE2D3 UHMK1 USF1 USP5 USPL1 UTRN UXS1 VEGFB VPS11 VSX1 WDR1 WDR91 WDTC1 WNT3 WRAP73 WWTR1 XRCC3 YBX2 YPEL4 YTHDF3 ZBTB37 ZC3H11D ZC3H12A ZDHHC22 ZFP3 ZG16 ZMYND10 ZNF143 ZNF157 ZNF467 ZNF704 ZNF76 ZNF813 ZNF91 ZNHIT6 ZNRF3 ZPLD1 ZSCAN2 ZSWIM3
Column: 41598_2018_20959_MOESM2_ESM.xlsx-Supplementary_Table_S7-Unnamed_9
Caption: Supplementary Dataset 1

Paper: PMC5859169 (part 3 of 4)
